Paper: PMC9484358
Gene lists read by software from the paper's tables and supplementary files (Rummagene). Names were converted to human gene symbols, whatever the organism studied; row order is not kept.

Column: 12272_2022_1401_MOESM1_ESM.docx-1-S15
Caption: Supplementary file1 (DOCX 16444 KB)
Genes (9): RPS21, RPS15, RPS20, RPS17, RPS23, RPS18, RPS24, RPS16, RPS19
